Gene lists read by software from the paper's tables and supplementary files (Rummagene). Names were converted to human gene symbols, whatever the organism studied; row order is not kept.

Genes (10): BMP7, NKX3-1, FGF10, FGF7, BMP4, HOXA10, HOXA13, HOXB13, FOXA1, AR
Column: ijms-22-13097.nxml--Molecules_of_Interest
Caption: upregulation of the gene results in epithelial hyperplasia due to an inflammatory response [131]. **Table 1**  Key molecular drivers of prostate development and their association with prostate disease. Other important factors are listed on Section 4ARFGF7FGF10FOXA1HOXA10HOXA13HOXB13NKX3.1BMP4BMP7WNT2 (canonical)WNT5A (non-canonical)WNT10B (canonical)RSPO2 and RSPO3

Paper: PMC8658468
